Paper: PMC7054227
Source: Rummagene, which extracts columns of genes from supplementary tables. Genes are given as human symbols even where the study used another organism, and not in the table's order.

Column: Table_1.xlsx-Consolidated-No_Known_Mouse_Ortholog
Caption: an epigenetic protein, and a transcription factor, respectively; all proteins with potential druggable activity (**Supplementary Table S1**)  Orthologous mouse genes and mouse model information of 202 reproductive tract-specific human genes associated with male infertility in humans. Mouse ortholog gene symbols and phenotype information collected from Ensembl BioMart and MGI. For publication references refer to MGI. “Incomplete mouse data available” means not all orthologs have been knocked-out. ‡Genes that have been knocked-out are indicated in bold. *In instances where more than one mouse ortholog exists, the male infertile mouse ortholog is indicated in bold  Click here for additional data file
Genes (201): DCDC2C STRA8 ZPBP EDDM3B SPATA32 FSHR RBMXL2 EPPIN CCNO SPATA17 STAG3 ACRV1 NODAL SALL4 GALNTL5 PCSK4 MAGEB4 GGN HSFX2 SPATA22 CTCFL HORMAD2 DDX4 TEX13A SPAG4 UBQLN3 RBMY1F TTC21A SEMG1 WT1 SPANXC PRSS37 SUN5 SPAG11B AK7 DAZ1 LDHC SMCP RBMY1D SYCE2 IFNG CDY2A TEX101 RBMY1J MSH4 PDHA2 HORMAD1 MOV10L1 NANOS3 FATE1 TGIF2LY GNRH2 CCDC87 PRM3 DNAJB13 DHH PATE1 TXNDC8 RBMY1B TGM4 ADAM2 MAEL CMTM2 NANOG TEX14 IZUMO1 SPAM1 ACR SPMAP2 HSFY1 PRSS21 TAF7L NANOS2 LHCGR SPATA9 CRISP2 TERT SPANXA1 TXNDC2 RSPH9 NME8 SPANXD MAGEA9 ODAD1 WBP2NL CFAP221 CTNS ADAD2 XRCC2 SLC25A31 SPACA1 AKAP4 RBMY1A1 KCNU1 PIWIL1 LRGUK MMEL1 TSPY1 PACRG CRISP1 ODF1 ADGRG2 DNAH8 CAPZA3 MSMB RPS4Y2 SOHLH2 TUBA3C ADAD1 MEIOB TMEM95 SPEM1 TNP2 GTF2A1L IL5 SPINK2 FAM47C SYCP3 KLK3 SMC1B PLCZ1 FSIP2 NMBR YBX2 DMC1 FTHL17 TNP1 BPY2B DMRT1 SPATA12 TDRD1 TSKS SYCE1 HSFY2 GARIN2 DAZL ACTL7A DCAF12L1 MOSPD3 PMFBP1 PIWIL3 FKBP6 PRM2 CATSPER3 TGIF2LX KLHL10 LY6E DEFB126 SYCP1 CATSPER4 RAD51C SPATA16 SPATA4 BPY2C DPY19L2 BRDT TSGA10 KLK2 CFAP161 SEMG2 STPG2 ROPN1 CATSPER1 NXF2 SRY INSL3 ESX1 RBMY1E ACP3 SPANXA2 VCX AMH SPO11 MAGEA3 CDY1B PABPC3 VCY HEATR4 BPY2 DSG4 TSSK2 PRDM9 GAPDHS ACTL7B M1AP BOLL ENO4 RHOXF2 ACSBG2 RAD21L1 USP26 LRWD1 TSSK6 DMRTB1 TEX13B TEX15 PRM1 OAZ3 DKKL1 SPANXB1 DNAH10
